Paper: PMC6086004
Gene lists read by software from the paper's tables and supplementary files (Rummagene). Names were converted to human gene symbols, whatever the organism studied; row order is not kept.

Column: ganc-09-101.nxml--Gene_name
Caption: of the NuA4 complex, may directly acetylate MYC [33]. Our previous studies with adenovirus E**1**  Genes overlapping between the MTcoR panel and the MNP300 panel and involved in cell cycleGINS2*TICRREZH2CCNE2DDIASZWINTHAUS5CHAF1BCDC45NCAPD3H2AFXPLK1MNS1RRM2TYMSDSCC1E2F1RFC5FANCADCLRE1AFEN1RFC2CDC6DNA2EXO1MYBL2HELLSGINS1INCENPLIG1RBBP8YEATS4DONSONBLMKIF18BKIF15CDT1CLSPNMAD2L1
Genes (39): TICRR EZH2 H2AX CCNE2 EXO1 E2F1 HELLS LIG1 MNS1 KIF15 NCAPD3 RFC5 CLSPN CDC6 BLM DSCC1 CHAF1B RRM2 CDC45 YEATS4 GINS1 TYMS FEN1 PLK1 DDIAS HAUS5 RBBP8 DCLRE1A MAD2L1 FANCA CDT1 KIF18B DONSON MYBL2 RFC2 INCENP DNA2 ZWINT GINS2
